Paper: PMC12553473
Gene lists read by software from the paper's tables and supplementary files (Rummagene). Names were converted to human gene symbols, whatever the organism studied; row order is not kept.

Column: iovs-66-13-32.nxml-Table_2-Unnamed_0
Genes (11): RPGR, PRPF31, BEST1, RHO, EYS, USH2A, RP1, CYP4V2, COL2A1, ABCA4, CNGA1

Column: iovs-66-13-32_s001.pdf-0-Unnamed_0
Genes (22): COL2A1, CNGB1, PRPF31, USH2A, COL18A1, CNGA1, PRPH2, ABCA4, BEST1, RS1, FZD4, CERKL, OAT, RP2, PDE6A, RPGR, RHO, RP1, EYS, CRB1, CYP4V2, CDHR1

Column: iovs-66-13-32_s001.pdf-1-GPR143
Genes (24): TSPAN12, NR2E3, COL11A1, PROM1, ARL2BP, MYO7A, LRP5, CACNA1F, PDE6B, ZNF408, CNGA3, PRPF8, RDH12, IFT140, VCAN, BBS2, SNRNP200, NDP, PCARE, MAK, RBP3, CHM, CFAP410, MKKS

Column: iovs-66-13-32_s001.pdf-2-BBS7
Genes (24): MERTK, ROM1, CLRN1, PRPF4, IMPDH1, P4HA2, CDH23, HGSNAT, PCDH15, SAG, PNPLA6, NPHP4, RPE65, RLBP1, FSCN2, IQCB1, RP1L1, IMPG1, CWC27, PRPF3, PDE6G, CAPN5, FAM161A, HK1

Column: iovs-66-13-32_s002.xlsx-Sheet1-Unnamed_4
Genes (77): PNPLA6, RBP3, CRB1, RLBP1, SNRNP200, PRPF4, PRPF8, CWC27, CHM, MKKS, CDHR1, CNGA1, SLC45A2, RP1L1, FZD4, RP2, COL2A1, P4HA2, HGSNAT, PDE6B, RPE65, PDE6G, ZNF408, TTLL5, CDH23, BEST1, COL18A1, BBS7, PRPH2, CERKL, USH2A, PRPF31, CNGB1, CLRN1, IQCB1, IFT140, CNGA3, MAK, NPHP4, OAT, IMPDH1, PRPF3, TSPAN12, HK1, CAPN5, SEMA4A, BBS2, TOPORS, CYP4V2, RS1, RP1, VCAN, CFAP410, RDH12, PDE6A, SAG, ROM1, GPR143, LRP5, ABCA4, CACNA1F, PCDH15, PROM1, NDP, ARL2BP, USH1G, FAM161A, IMPG1, MYO7A, RPGR, PCARE, EYS, COL11A1, MERTK, RHO, FSCN2, NR2E3
